Gene lists read by software from the paper's tables and supplementary files (Rummagene). Names were converted to human gene symbols, whatever the organism studied; row order is not kept.

Genes (46): ABCC2, ADRB2, ALDOA, ANGPTL4, AURKA, BIRC5, CCNA2, CCNB1, CDKN3, CYP24A1, CYP27A1, CYP4B1, DLC1, ENO1, FBP1, FEN1, FOXM1, GAPDH, HAVCR1, HMMR, HSPD1, IGFBP3, INHA, ITGB4, KPNA2, KRT19, KRT8, LDHA, LOXL2, MAD2L1, MCM4, MKI67, NT5E, PFKP, PLOD2, PRSS3, PTPRH, RRM2, SCN4B, SLC2A1, SPN, TIMP1, TK1, TPX2, TXNRD1, VIPR1
Column: KBIE_12_1954840.nxml--Gene
Caption: performed univariate Cox analysis, leading to the retention of 46 DEGs (P < 0.01, **Table 2**)  Univariate Cox analysis results of TCGA cohort-46 candidate genesAURKAFBP1MKI67CYP4B1HAVCR1FEN1CYP27A1MCM4RRM2ITGB4VIPR1ENO1INHAHSPD1ADRB2PFKPTK1CCNB1TXNRD1PLOD2MAD2L1SPNBIRC5KRT19GAPDHKPNA2ANGPTL4CCNA2PRSS3KRT8LDHAHMMRABCC2CDKN3SLC2A1FOXM1SCN4BNT5EDLC1IGFBP3CYP24A1LOXL2TIMP1ALDOAPTPRHTPX2

Paper: PMC8806683
